Paper: PMC6265243
Gene lists read by software from the paper's tables and supplementary files (Rummagene). Names were converted to human gene symbols, whatever the organism studied; row order is not kept.

Column: 41416_2018_280_MOESM1_ESM.docx-3-Proteins
Caption: pathways.11,12 The putative relationship between metabolism, inflammation and colorectal carcinogenesis is shown in Figure **S1**  supplementary information_final
Genes (8): ARTN IFNG IL10RA IL13 IL17A IL17C IL2 IL20RA

Column: 41416_2018_280_MOESM1_ESM.docx-4-Proteins
Caption: pathways.11,12 The putative relationship between metabolism, inflammation and colorectal carcinogenesis is shown in Figure **S1**  supplementary information_final
Genes (7): IL2RB IL4 IL5 LIF NRTN TNF TSLP

Column: 41416_2018_Article_280.nxml--Markers
Caption: OR of 2.65 for the highest versus lowest tertile (95% CI 1.50–4.84) and of 1.8**3**  Risk of advanced colorectal neoplasia according to plasma levels of eight markers in the replication setOR (95% CI)MCP-3CDCP1LAP-TGFβ-1IL-6TRAILCCL4SCFFGF-21
Genes (6): CCL4 CCL7 CDCP1 IL6 KITLG TNFSF10
